Paper: PMC12674320
Source: Rummagene, which extracts columns of genes from supplementary tables. Genes are given as human symbols even where the study used another organism, and not in the table's order.

Column: LABT_35_2277376.nxml-Table_5-Gene_symbol
Genes (10): FEN1, RETN, STXBP2, MCEMP1, INS, PCP2, RPS28, TRAPPC5, XAB2, FCER2
